Paper: PMC8537305
Gene lists read by software from the paper's tables and supplementary files (Rummagene). Names were converted to human gene symbols, whatever the organism studied; row order is not kept.

Column: materials-14-06013.nxml--Fabric
Caption: determined for the standard deviation of the characteristic impedance. The results are shown in **Table 5**  The number of bending/rubbing cycles that caused a statistically significant change in the characteristic impedance/standard deviation of the characteristic impedanceF1F2F3F4F5F6F7F8F9F10
Genes (8): ATP5PF F10 F2 F3 F5 F7 F8 F9
